Source: Rummagene, which extracts columns of genes from supplementary tables. Genes are given as human symbols even where the study used another organism, and not in the table's order.

Genes (38): HSD17B14, STAR, SOX13, IGF1R, CYP20A1, MEI1, IGFBP5, NANOS3, KIF20B, BMP2, SPAG7, SPAG6, BECN1, FERMT2, TUBGCP3, PANX1, SOX14, PREB, TRAK2, CYP26A1, KIF16B, ROPN1, DNM3, KIF15, HSD17B3, ROPN1B, GZF1, CYP21A2, METTL9, PRLR, MNS1, SPATA17, RXRB, WNT2, KIF22, MAPK7, ZP3, PGR
Column: 41598_2018_Article_34149.nxml--Gene_symbol
Caption: number of DEGs were identified between the MSII and MSIV stages. A total of 6,95**2**  Reproduction-related DEGs at different stagesHSD17B14IGF1RMNS1CYP20A1KIF15NANOS3BECN1SPATA17KIF16BSOX13BMP2RXRBROPN1BATG16KIF22ZP3HSD17B3STARERβPGRPREBSPAG6CYP26A1OPSINTRAK2PANX1TUBGCP3FERMT2KIF20BMEI1DNM3IGFBP5WNT2CYP21A2SPAG7ATG2ROPN1GZF1ERβ2SOX14MAPK7WNT5PRLRMETTL9

Paper: PMC6202422
